Paper: PMC10919857
Source: Rummagene, which extracts columns of genes from supplementary tables. Genes are given as human symbols even where the study used another organism, and not in the table's order.

Column: pntd.0011639.s006.docx-0-Unnamed_1; pntd.0011639.s007.docx-0-Unnamed_1
Genes (13): ATP5PF, BAG6, C6orf47, CLIC1, F2, F3, F5, F7, F8, F9, GPANK1, MSH5, PRB3
